Paper: PMC4153623
Source: Rummagene, which extracts columns of genes from supplementary tables. Genes are given as human symbols even where the study used another organism, and not in the table's order.

Column: aging-06-564.nxml--Unnamed_0
Caption: When comparing the PD 47 and PD 38 cultures, the 23**1**  Genes affected by differential expression and DNA methylationNumbers indicate log2-fold changes in the transcript level or CpG methylation level when comparing PD 54 to PD 38 cultures; information on gene function retrieved from Genecards [53]ALDH1A3APPATP5DCDK2COL16A1CPS1DPP4E2F2FHL1GFPT2GPIGSTO2HMGB2HYLS1ID3KIF4AMLLT11MOV10MVPNEFHNFE2L3NR4A2NTF3PITX1PPIL5RAB11FIP5RAMP1RELBRELNRPL39LSCAMP3SLC4A4SLIT2SPATA18SSRP1TFRCTGIF2TMEM35TMEM47TMSL3TROZAK
Genes (41): DPP4, COL16A1, TFRC, RELN, TRO, RAB11FIP5, HYLS1, RELB, SSRP1, PITX1, NR4A2, SCAMP3, MAP3K20, NFE2L3, MLLT11, SLC4A4, ALDH1A3, TMEM35A, TGIF2, GFPT2, NEFH, CPS1, TMEM47, ID3, GPI, HMGB2, SPATA18, MOV10, ATP5F1D, RPL39L, SLIT2, NTF3, CDK2, LRR1, GSTO2, KIF4A, FHL1, RAMP1, E2F2, APP, MVP
